Gene lists read by software from the paper's tables and supplementary files (Rummagene). Names were converted to human gene symbols, whatever the organism studied; row order is not kept.

Genes (484): ABCA13 ABTB3 ACOXL ACSL1 ACTN1 ACTN4 ACTR2 ACTR3 ADAR ADCY10 ADNP AHR AK5 ALCAM ALOX5 ALOX5AP ALPK1 ANKFN1 ANKH ANKRD33B ANKRD7 ANO1 ANXA13 AOAH APBB1IP ARAP2 ARF1 ARHGAP25 ARHGAP27 ARHGEF1 ARHGEF2 ARID5B ARPC1B ARSG ASAP1 ASPH ATAD2 ATG16L1 ATP10B ATP13A3 ATP8B4 ATP9A B3GNT2 B3GNT5 B4GALNT3 B4GALT1 B4GALT5 BAIAP2 BAIAP2L1 BANK1 BAZ1A BCAS1 BCAS4 BCL11A BCL2L1 BDH1 BHLHE40 BICDL1 BLM BMP2K BMP7 BOP1 BRINP3 BRIP1 C1GALT1 C2 CACNA1E CACNA2D4 CAP1 CARD11 CATSPERE CCDC148 CCN4 CCSER1 CD9 CD96 CDC42EP3 CDCP1 CDH12 CDH17 CDH6 CDYL2 CELSR1 CEP128 CERS6 CFAP54 CFAP61 CFTR CHD7 CHMP4B CHSY1 CIT CLVS1 COL28A1 CORO2A COTL1 CPNE4 CRACD CRACDL CRYBG1 CSMD3 CSNK1D CTDSP2 CTNNA2 CXXC5 CYFIP2 CYRIB CYTH1 CYTH4 DACH1 DENND3 DHX35 DIAPH3 DLEU7 DMXL2 DNAH11 DNAH14 DNAH5 DNAJC5 DOCK10 DOCK2 DPYS E2F3 EFR3A EHD1 EIF3H EIPR1 ELOVL5 ENTPD1 EPDR1 ERBB4 ERI1 ESR1 ETV1 ETV4 ETV6 EYA2 EYS EZH2 EZR F13A1 FAM107B FAM135B FAR2 FBXL5 FER1L6 FGD3 FIRRM FMN1 FOSL2 FOXN2 FSTL4 FSTL5 FYB1 GABRB1 GALNT14 GALNTL6 GCNT1 GDA GLCCI1 GLDC GLT1D1 GNAS GNGT1 GPA33 GPCPD1 GPR137B GPR141 GPR158 GPR160 GPRIN3 GRAP2 GRB2 GRIK2 GRK2 GRM1 GSAP HAPSTR1 HDAC9 HECW2 HIF1A HK2 HM13 HMGA2 HOXB3 ICA1 IKZF1 IKZF3 IL19 IL1RAP INPP5D INSYN2B INTS7 IPCEF1 IQANK1 IQCJ IQCJ-SCHIP1 IRAK2 ITGB2 ITGBL1 KCNB2 KCNH1 KCNJ15 KCNJ6 KCNK2 KCNK5 KCNQ3 KCNQ5 KDM1B KDM7A KIF21B KIF26B KLF7 KLHL1 KLHL2 KLHL6 KYNU LAMA5 LCP1 LDLRAD4 LEF1 LGR5 LMNB1 LPCAT1 LRP2 LRRTM4 LY86 LYN LYPLA1 LYST MACC1 MACROH2A1 MAPKAPK2 MARCHF1 MARCHF10 MBOAT2 MCF2L2 MCTP1 MED12L MELK METTL9 MFSD1 MGAM MGAT4A MME MREG MSR1 MYEOV MYH14 MYH9 MYO1F MYT1 NCEH1 NDRG1 NDUFAF6 NEDD9 NELL2 NINJ2 NKAIN2 NKAIN3 NLRC5 NOL4 NOL4L NOS1AP NPSR1 NRCAM NSMCE2 NTSR1 NXPH1 OPN3 OSBPL3 OVOL2 PAK1 PANK2 PARP10 PARP8 PAX5 PAX8 PCLO PDE4B PDE4D PDP1 PECAM1 PGS1 PIGC PIGX PIK3CD PIK3R5 PKIB PLBD1 PLCG2 PLEC PLS1 PLXNB2 PMEPA1 POU2F2 POU5F1B PPM1E PPM1H PPP1R16B PRDM1 PREX1 PRKCB PRKCH PRUNE2 PSD4 PSTPIP2 PTAFR PTBP1 PTBP3 PTK2B PTP4A2 PTPN1 PTPRC PTPRE PTPRJ PUS10 PYGL RAB11FIP1 RAB27A RAB31 RAB37 RAC1 RAD54B RALYL RAP1B RARA RASEF RBM38 RBM47 RCSD1 RFFL RGS7 RHEB RHOH RHPN2 RIMS2 RIPOR2 RNF144B RNF24 RP1 RPS9 RTN1 RUBCNL RUNX1 RUNX2 RUNX3 SAMSN1 SBNO2 SCN8A SEM1 SEMA3A SEMA3E SEMA4D SEPTIN9 SFXN1 SFXN5 SGIP1 SGPP2 SIDT1 SIPA1L2 SIPA1L3 SKAP1 SKIL SLA SLC13A3 SLC16A3 SLC1A3 SLC24A2 SLC2A1 SLC35F3 SLC38A1 SLC39A11 SLC44A5 SLC45A4 SLC4A10 SLC4A8 SLC7A5 SLC7A7 SLC9A8 SLCO4A1 SMAD7 SMAP2 SMC6 SMG7 SMIM35 SMYD3 SNTB1 SNTG1 SNX10 SORL1 SPAG1 SPAG16 SPATA16 SPATA17 SPEF2 SSPN ST18 ST6GAL1 STARD3 STAT1 STK4 STON2 STPG2 STX6 SUB1 SUCO SUSD1 SUSD6 SYK SYNDIG1 SYT14 SYTL2 TARBP1 TBC1D2 TBC1D30 TBC1D31 TBC1D7 TBL1XR1 TBXAS1 TEC TFEC TG TGFA THSD7B TMC5 TMEM182 TMEM63C TNFAIP8 TNFRSF1B TNFRSF21 TNK2 TOP1MT TOX2 TOX3 TP63 TPD52 TPD52L2 TPRG1 TRAF5 TRAPPC9 TRIM14 TRPM2 TRPM8 TRPS1 TTC33 TTC39C TTC6 TTYH3 UBAC2 UBE2V1 UCK2 UCKL1 UGCG UGT1A10 UGT1A8 UHRF1 UNC5A UPP2 UQCC1 USH2A VASP VAV1 VAV3 VCAN VDR VMP1 VOPP1 VRK1 VRK2 VSNL1 WWC1 XKR4 YWHAZ ZBTB7A ZC3HAV1 ZMAT3 ZMYND8 ZNF217 ZNF586 ZNF804A ZNRF2 ZPLD1 ZRANB3
Column: 42003_2025_9017_MOESM4_ESM.xls-Top500_tissue_hyper_DhmR_genes-symbol

Genes (484): AASS ABCA8 ACACB ACAT1 ACSBG2 ACTN3 ACTR10 ACVR2B ADAM11 ADAM7 ADAMTS10 ADAMTS16 ADAMTS17 ADAMTS2 ADAMTS8 ADAMTS9 ADAMTSL3 ADCY5 ADCYAP1R1 ADGRD1 ADGRL2 ADH1B ADRA1A AJAP1 AK1 AKAP12 ALDH7A1 ALG12 ALKBH3 ALS2CL ALX4 AMOTL1 ANKDD1A ANKRD24 ANKRD52 ANKRD54 AQP11 ARHGAP20 ARHGAP28 ARHGAP44 AS3MT ASAP3 ASXL3 ATCAY ATOH8 ATP8B3 ATXN1L ATXN3 B4GALNT4 BCAT2 BEGAIN BEND5 BMP6 BMPR1A BNC2 BRSK2 BSDC1 C10orf67 C11orf96 C13orf46 C7 CACHD1 CACNB2 CAMK2A CASC3 CAV1 CAV2 CBX7 CC2D1B CCBE1 CCDC9 CDC37L1 CDON CELA2B CELF4 CELF5 CEP164 CERS4 CES4A CHID1 CHRDL2 CHRNA2 CHST9 CIDEA CIMIP6 CLCNKA CLMP CNTN4 CNTNAP1 COL27A1 COL4A3 COL4A4 COL5A3 CORO2B CPZ CREBRF CSDC2 CXCL12 CYP11A1 CYP20A1 CYP46A1 CYP4V2 CYS1 DAG1 DBH DCDC2C DCTD DCTN6 DDX19A DDX19B DDX25 DFFA DLC1 DLG4 DNAH9 DNAJB4 DOCK6 DPYSL4 DRG2 DTNA DTWD1 EBF1 EBF2 ECHDC2 ECHDC3 ECSIT EHD2 EIF3L ELAC2 EMID1 EML1 ENPP6 ENTREP1 EPCIP EPHA8 EPHX2 ESR2 EVC EVC2 EZH1 FABP6 FAM131C FAM13C FAM149A FAM171A1 FAM76A FAT4 FBXL7 FBXO17 FBXO25 FBXO3 FERMT2 FGF10 FGF2 FGF7 FHOD3 FIGN FKBP8 FLCN FLRT1 FLRT2 FOXP2 FREM1 FRMD1 FRMD4A FXN GALNT17 GATA4 GATM GCOM1 GFRA1 GFRA2 GIPC2 GLI2 GLOD4 GOLGA8B GPR78 GULP1 HDGFL2 HIF3A HLF HPSE2 HSPB8 HUNK IGDCC4 IL34 INPP5K IP6K1 IQCN ITGA8 ITIH5 JAM2 JAM3 JMY KANK3 KAZN KDSR KIF1C KIF26A KLB KLF15 KNDC1 L3MBTL4 LAMA1 LAMB2 LARGE1 LARP6 LDB2 LDB3 LHFPL6 LIFR LLGL1 LOXL2 LRRC38 LRRC3B LRRC4B LRRTM3 LZTR1 MAMDC2 MAPK4 MASP2 MEIS2 MICALL1 MICU3 MIGA1 MKRN2OS MLYCD MMD2 MMP21 MOCS1 MPPED1 MRAS MRO MRPL43 MSI1 MTHFSD MTUS1 MYH11 MYH13 MYH3 MYL3 MYO15A MYOCD MYOM3 MYZAP NATD1 NCAM1 NDNF NDRG4 NDUFS7 NEURL4 NEXN NID2 NIPSNAP1 NLGN2 NOVA1 NR1D2 NR1H4 NR3C2 NR5A1 NRG2 NSG1 NTN4 NUDT9 NXN NYNRIN OAF OBSL1 OLFM1 OLFML2A OSGIN1 OTUD7A P2RX1 PARVA PCARE PCDHGA11 PCDHGA12 PCDHGC3 PCDHGC4 PCDHGC5 PCYOX1 PDE5A PDGFD PDGFRA PDGFRL PDLIM3 PDZRN3 PER3 PES1 PFAS PGAP4 PHYHD1 PID1 PIGG PINK1 PITPNM3 PKNOX2 PLA2G5 PLBD2 PLCE1 PLCXD3 PLD2 PLEKHA4 PLEKHH2 PLIN1 PLIN4 PLIN5 PLPP1 PLSCR4 PMM1 PODN POFUT3 POLR3H POMGNT2 PRDM16 PRDM5 PRDM6 PRICKLE1 PRKD1 PRKG1 PRKN PRPF31 PRPF8 PRX PSD2 PSKH1 PTH1R PTN PTPRG PTPRM PYGO1 QRICH1 RADIL RASIP1 RASSF8 RBPMS2 RGMA RHOJ RNF150 RNF180 RNF212 ROR1 RORA RPAP1 RPF2 RPP14 RRAS2 RRP7A RTL1 RUNX1T1 SAMD5 SAP130 SARDH SAV1 SCARA5 SCD5 SCUBE1 SDC2 SEMA3B SERHL2 SESN2 SFRP1 SGF29 SGSM1 SH3D19 SHBG SHC2 SHISA6 SHPK SIVA1 SLC16A12 SLC17A8 SLC19A3 SLC22A3 SLC22A6 SLC25A18 SLC25A23 SLC35G1 SLC38A3 SLC7A2 SLF2 SMTNL2 SNCAIP SNTB2 SORCS2 SOX10 SPARCL1 SPATA22 SPHKAP SPOUT1 SPSB4 SRR SRRM4 SSBP2 STARD9 STOX2 STXBP1 SUDS3 SYDE2 TAFA5 TBC1D13 TBXA2R TCEA3 TCERG1L TCF7L1 TDRP TEF TEKT3 TET1 TGFBR3 THRB THUMPD1 TLCD4 TLCD4-RWDD3 TLE2 TLE6 TMEM132C TMEM179 TMEM201 TMEM220 TMEM266 TMOD1 TNRC6A TNS1 TNXB TPO TRARG1 TRHDE TRMT9B TRPV1 TRPV3 TSEN2 TSNAXIP1 TSPAN4 TTC28 TTYH2 TUB TUSC3 TYRO3 UBE2B UBE2QL1 UBXN8 ULK2 USP44 UST VAT1L VGLL3 VIPR2 VLDLR VSTM4 VWA5B1 VWC2 WASF3 WDR59 WFS1 WNT11 WSCD1 WTIP WWC2 YES1 YJU2 YPEL1 ZBTB16 ZBTB49 ZBTB8A ZC3H12C ZC3H7B ZDHHC11B ZER1 ZFYVE9 ZIM2 ZNF136 ZNF423 ZNF429 ZNF431 ZNF500 ZNF521 ZNF536 ZNF626 ZNF701 ZNF704 ZNF765 ZNF98 ZSCAN18
Column: 42003_2025_9017_MOESM4_ESM.xls-Top500_tissue_hypo_DhmR_genes-symbol

Genes (481): A1BG ABHD11 ABHD17A ACD ACHE ACP2 ACTL6A ACTMAP ADAMTS14 ADGRV1 ADIPOR2 ADPRHL1 ADRA2B AKT1 ALDH1A3 ALS2 AMBRA1 ANAPC5 ANAPC7 ANKLE2 ANKRD40 ANPEP ANXA7 APOF AQP10 ARFIP1 ARGFX ARHGAP32 ARK2N ARL3 ARL6IP5 ARL8A ARMH3 ATAD5 ATP2A3 ATP6V0A1 ATP6V1C1 AZU1 B3GALNT2 B4GALT3 B9D2 BACE2 BATF2 BCL2L13 BDKRB1 BICD2 BIRC3 BMP2 BMP8B BRME1 BUD13 C11orf91 C1orf185 C20orf202 C3 C5orf24 C6orf15 C8B C9orf152 CA9 CABP4 CACNG7 CACNG8 CALHM2 CALHM5 CALHM6 CASKIN1 CATSPERB CBLN2 CBY2 CCDC191 CCDC196 CCHCR1 CD74 CDC50B CDC6 CDK2AP1 CDK2AP2 CEP350 CERT1 CFHR1 CGGBP1 CHCHD6 CHST4 CIMIP5 CLDN19 CLEC2B CLPSL1 CMBL CNBD2 CNOT8 CNTN5 COL17A1 COL6A5 COLGALT2 COMMD10 CORIN CPM CPXM1 CRACR2B CREBZF CRIPT CRYBA4 CTBP2 CTDP1 CXCL11 CXCL17 CYC1 CYP2A7 CYP2C8 CYP4F12 DAGLA DCAF16 DCAF5 DCLK3 DCT DDX20 DDX52 DEF8 DIPK1A DLGAP3 DLX2 DLX4 DMWD DNAJC4 DPY19L2 DUOXA2 DUSP12 DUSP29 EFNA2 EGR3 EIF4E2 EMC2 ENKD1 ENTPD6 EOMES ERBB3 ERP29 ERVK3-1 ETV5 EVA1A EXTL3 FAAH FAM131A FAM171B FAM174B FAM187B FAM25A FAM3B FBP2 FBXL8 FBXW10B FDFT1 FGF23 FGFBP2 FGGY FILIP1L FOXD4 FSCN1 FYRD1 GABBR1 GABRR1 GALNT4 GALP GARIN3 GASK1B GBP2 GCKR GDNF GHITM GIN1 GINS2 GK5 GLRX GMNC GNB3 GNL2 GPLD1 GPR108 GPR162 GPR176 GPR39 GPS1 GPSM2 GRAMD2A GRHL3 GRIA1 GRIA4 GRIN1 GRK7 GSTA3 GSTA4 GUCA2A GZF1 HAO2 HARBI1 HBP1 HDAC1 HDAC10 HEY1 HID1 HLA-DPB1 HMGB2 HNRNPUL2 HOXA7 HOXB8 HOXC8 HSD17B4 HSF1 IGFBP4 IGFL3 IL11 IL11RA IL12RB2 IMMP1L IMPDH1 ING2 IQGAP2 ITGAV ITGB3 JOSD1 KCNH2 KCNMB3 KCTD11 KCTD5 KDF1 KHDRBS3 KIAA1614 KIAA1755 KNOP1 KRT37 LBP LCN15 LRIG1 LYPD2 MAML1 MANEAL MANSC4 MAP2K2 MAP2K3 MAPK9 MARCHF6 MARK1 MATN3 ME2 MED29 MEP1B MINDY3 MIXL1 MLLT3 MMP26 MPP7 MRPL11 MRPL12 MRPL9 MRPS6 MSMO1 MT1G MTCL1 MUC21 MYO16 MYO18A MYOC MYOG NAA20 NACC2 NAT8 NBPF11 NBPF15 NDFIP2 NDUFA12 NDUFAF7 NEFM NFKBIL1 NKX1-2 NKX3-2 NMRK1 NOTCH3 NPY5R NR6A1 NTMT2 NTS NUDT2 NUP133 NUTM2G NXPE1 OR4D9 OR51B5 OR8D1 ORC5 P2RY2 P3R3URF PAICS PAK5 PCNX4 PCOLCE PDCD6IP PDE1A PDIA6 PDRG1 PEPD PHF23 PIP5K1B PLCB1 PLCZ1 PLEKHG1 PLSCR2 PMS2 POGLUT1 POLI POTEF POU3F1 PPARGC1B PPM1B PPP1R10 PPP4C PPY PRAC2 PRDM13 PREB PRKCZ PRKG2 PROCR PRRC2B PSEN2 PSMB1 PSMC1 PTCD3 PTGDS PTPN14 PTPN3 PTPRD PXDC1 PYY QTRT2 R3HCC1L RAB26 RAD51C RAI1 RASGRF1 RBM17 RCHY1 RDH11 REG4 RER1 REV1 RFX1 RFX4 RHOQ RIPPLY2 RMP64 RNF13 RNF212B RNF223 ROCK1 ROS1 RP1L1 RPIA RPL38 RPLP1 SACK1F SAR1A SBK3 SBSPON SCAF4 SCAND1 SEPSECS SEPTIN5 SEPTIN8 SERINC4 SESN3 SEZ6 SFMBT1 SFTPA1 SH2D3C SH3BP1 SH3BP5 SHC4 SKIC8 SKOR2 SLC15A1 SLC25A1 SLC25A19 SLC28A2 SLC35B1 SLC35D3 SLC35F4 SLC5A5 SLC6A3 SLC7A13 SMIM33 SMIM43 SMYD1 SNRNP27 SNRPD1 SNRPG SOWAHA SPACA7 SPATA31G1 SPG21 SPHK2 SSBP1 STAC2 STAU1 STK3 STK40 STRA6 STRADB STRN4 TAFA2 TANGO2 TBC1D10B TBL3 TBX18 TERF2 TESK2 TEX2 TFAP2E TIGD6 TIMM10B TIMMDC1 TLE7 TM6SF1 TMEM114 TMEM134 TMEM151A TMEM174 TMEM41A TNFAIP2 TOP3A TPPP3 TRADD TRAK2 TRIM72 TRPM6 TTC23L TTC3 TTLL12 TTLL5 TTN TXNDC11 TXNDC9 TXNRD3 UAP1L1 UBALD1 UBAP1 UBR4 UGGT2 USP24 USP54 VENTX VPS39 VTCN1 WASHC3 WBP1L XAF1 XRCC3 YTHDC1 ZBTB2 ZBTB34 ZBTB41 ZDHHC21 ZFHX4 ZFP69 ZHX1-C8orf76 ZMAT2 ZNF114 ZNF148 ZNF154 ZNF16 ZNF248 ZNF26 ZNF280B ZNF551 ZNF570 ZNF598 ZNF613 ZNF639 ZNF730 ZNF763 ZNF793
Column: 42003_2025_9017_MOESM4_ESM.xls-Bottom500_tissue_non_DhmR_genes-symbol

Genes (136): ABCB11 ACACB ACP6 ACTR3 ADH1C AIM2 APMAP ATG16L1 ATP5F1E ATXN3 BBS1 BLM BLZF1 BRIP1 C17orf113 CC2D1B CCDC150 CD48 CD53 CD5L CD86 CDC42SE1 CEACAM3 CENATAC CENPF CERKL CFAP45 CHD1L CKAP2L CKS2 CLEC12A CLEC5A CORO2A CTSS CYRIB DDAH2 E2F3 ECSIT ECT2 EGR4 ELAC2 ELOVL5 EMB F5 FASLG FBXO5 FCGR3A FCMR FIRRM FYB1 GEN1 GLOD4 GPR171 GPR87 HCK HDC IFNG IKZF1 IL19 KIF11 KIFC1 KMO KPNA2 KYNU LCP1 LMNB1 M1AP MAD2L1 MBD4 MCL1 METTL9 MKI67 MLYCD MMP9 MNDA MRPL43 MS4A7 MUCL1 NPL OASL OR10K2 OTUD1 PANK2 PHYHD1 PINK1 PKM PNRC1 PPP1R15B PPP1R3D PSD2 PSKH1 PTPRC RAD51AP1 RDH16 RHOH RPAP1 RPTN RUNX2 S100A11 S100A12 SACK1D SAMSN1 SIRPD SLC20A1 SLC38A2 SMC4 SORL1 SOX18 SPATA22 STK17B TAS2R38 TBC1D13 TBC1D2 TEF TFF1 TLE2 TLR1 TLR6 TMEM196 TMEM71 TNFSF10 TPX2 TRIB1 TRIM59 TSNAXIP1 TTC9 VPS11 YWHAZ ZBED2 ZBTB16 ZER1 ZFP3 ZFP36L1 ZG16B ZNF267 ZNF70
Column: 42003_2025_9017_MOESM6_ESM.csv--symbol

Genes (402): ACTBL2 ACTL10 ACYP1 ALB ALMS1 AMY2B ANGPTL5 ANKRD1 ANKRD30A ANKRD62 ANXA10 APOD APOL2 ARL4D ART4 ASCL3 ATL1 ATP7B BMPR2 BPIFC BRINP1 C10orf67 C11orf58 C12orf42 C1orf56 C5orf52 C7 C7orf33 C7orf57 CA10 CASP9 CCDC150 CCDC180 CCDC68 CCDC73 CCL24 CCL3L1 CCND2 CDC42EP3 CDH13 CDRT4 CDYL2 CEACAM5 CELA2B CHST4 CLDN18 CLEC18C CMKLR2 COL10A1 COL1A1 COX5A CP CRB1 CREB3L4 CST9 CSTA CTAGE1 CTNND2 CTXND2 CUZD1 CYP1A1 DBX2 DCAF4L2 DCD DDIT4 DEFB125 DGKB DHRS11 DMRT3 DOCK4 DOK5 DPPA2 DPPA4 DUOX1 DYNAP E2F7 EBF3 EDNRA EFNB2 ELK4 ELOVL2 ENC1 EOMES EPB42 ERAL1 EVI2A EXTL3 EZH1 FABP1 FAM170A FAM184A FAM184B FAM78B FAM90A26 FANCD2 FAT1 FERMT1 FGL1 FKRP FNDC7 FRG2 GAD2 GALNT16 GC GJC3 GK2 GLYATL2 GPR139 GPX5 GREB1 GREM1 GTF2F2 GVQW3 H3Y1 H4C5 HAS1 HEATR6 HINFP HLA-DQB2 HNRNPCL4 HOXA3 HOXA5 HOXB8 HOXC13 HOXD12 HPSE2 HRG HSD3B2 HSPB8 IGLL5 IL1B IL36RN INCA1 IQCF1 IQCF3 ISX ITGAD ITGBL1 ITM2C KANK3 KCNJ14 KCTD16 KHDRBS2 KIT KLK4 KPTN KRT73 KRTAP25-1 KRTAP4-1 KRTAP4-4 KRTAP6-1 LAMA2 LARP1B LCE2D LCN1 LELP1 LGALS14 LGR5 LILRA6 LIPC LPCAT1 LRP4 LRRC30 LY9 LYPD1 LYPD3 MAB21L2 MACROH2A1 MAP4K4 MROH1 MRPL35 MST1R MUC16 MYLK3 MYOCOS MYOZ1 NALCN NAT10 NBPF26 NCKAP5 NDNF NDUFA6 NEFL NEK3 NFE2L1 NKAIN1 NKX2-3 NKX2-8 NLRC3 NLRP9 NPC2 NPPC NPY1R NR5A2 NRG4 NUDT15 NUTM1 NUTM2E OCM OMD ONECUT1 OOSP4A OR10A4 OR10A7 OR13C2 OR1B1 OR1L3 OR2A2 OR2C3 OR2H1 OR2J3 OR2L3 OR2M2 OR4C3 OR4D6 OR4K1 OR4S1 OR51A2 OR51G1 OR52B4 OR52E5 OR52K2 OR52N2 OR56A5 OR5AK2 OR5B21 OR5H14 OR5K1 OR5L1 OR5P3 OR5T2 OR6C3 OR6C70 OR6K6 OR6T1 OR6Y1 OR8B8 OR8S1 OR9Q2 OTOP1 OTULIN OVCH1 P2RY6 PAPOLB PAX8 PCDHA1 PCDHA10 PCDHA11 PCDHA2 PCDHA3 PCDHA4 PCDHA5 PCDHA6 PCDHA7 PCDHA8 PCDHA9 PCNX4 PDILT PDK1 PDLIM5 PEG3 PICALM POLR2B PPARGC1B PRKAB2 PROK1 PRR14 PRR9 PRUNE2 PSD2 PTGER3 PTPRO PZP RBM24 RBMS2 RBP7 REG1B RESF1 RESP18 RHEX RIGI RNF212 RPS6KA5 RPS6KL1 RRAGA RTP4 S100A7 S100A7A SATB2 SBDS SCAI SCG2 SCX SETSIP SF3B4 SFRP5 SIMC1 SIX6 SLAMF7 SLC10A4 SLC12A2 SLC16A10 SLC25A17 SLC25A20 SLC26A2 SLC38A6 SLC39A6 SLC51B SLC5A12 SLC6A13 SLC6A2 SLC6A20 SLC6A3 SLMAP SMCO1 SNCAIP SOAT1 SOX6 SP2 SPA17 SPRING1 SPRR2B SPZ1 STAT1 STEAP1B STK11IP STMN4 SULT1C3 SUPT4H1 SYCP1 SYNPO2 SYT16 TAAR6 TAF11L14 TAS2R40 TAS2R41 TAS2R42 TBC1D3C TBX21 TCF7L2 TCHHL1 TCL1B TENT4A TEX55 TFAP2D TFPI THG1L TIMM10B TJP2 TKTL2 TLCD3B TLR4 TM4SF19 TMCO2 TMEM198 TMEM268 TNFSF11 TPRKB TRIM72 TSBP1 TSGA13 TVP23C-CDRT4 TXNDC2 TXNRD1 UBE2L5 UBL4B UBXN8 UMOD UPP2 USP40 VAT1L VNN1 VTN VWC2 WDFY2 WDR37 WDSUB1 WNT7A WSB1 YBX2 YPEL4 ZAR1 ZBTB38 ZC2HC1C ZFP3 ZFP36L2 ZFP90 ZIM2 ZNF107 ZNF132 ZNF19 ZNF215 ZNF239 ZNF250 ZNF479 ZNF536 ZNF555 ZNF66 ZNF765 ZNF823 ZNRF4 ZPBP
Column: 42003_2025_9017_MOESM8_ESM.csv--symbol

Paper: PMC12630682
